Source: Rummagene, which extracts columns of genes from supplementary tables. Genes are given as human symbols even where the study used another organism, and not in the table's order.

Genes (1060): STMN1, DLAT, UBE2D1, ARHGEF11, ZNF625, CDK18, SUV39H1, COL1A1, ZNF676, AP1S1, GMDS, TRIM41, LIMK2, FBXO27, IL13, RAB27B, MYCN, CDK6, CBFB, OPRD1, B3GAT2, IL20RB, CASP1, PRSS22, DUOX2, CCL3L1, GALNT17, CCKAR, PDGFB, ZNF611, PPP3R1, PVALB, ZNF266, PRKACA, FKBP1B, KCNK3, AKAP7, KCNA6, DRAXIN, RDX, SRRM1, MAT2B, ZNF679, GNAS, ZNF605, TSPAN7, ZNF440, ASB13, PRKCG, PAX8, SOD3, TXNRD1, PER2, NECTIN1, ZNF710, CHST7, YWHAH, ASIC1, STX17, WNT2, PXDN, WARS1, SNAI1, DUSP3, TGFBR1, PHOSPHO1, SORBS3, GTPBP2, UNC5B, RDH10, MAP4K3, KCND3, ERF, ARAP1, KCNK6, NUDT15, ELP1, GPR20, P3H1, OSCAR, CLEC1B, STK39, DUSP18, IL6ST, GPR173, GALC, ZNF12, ACVR1C, FZD6, FGF20, SLC25A32, ZNF703, TP53, MARK2, BSN, ISLR, OXGR1, ZNF721, FMO4, ZNF667, GPR179, ZNF471, AMPD3, CHMP2A, PAX7, TNFSF9, CYP27B1, HAND1, PRKAB2, KCNIP2, RAMP2, PHF20, SIGLEC14, PFN1, ZNF420, AGPAT1, ASPN, UTS2, MDM4, LAMC2, MDK, KCTD7, P4HA2, ASCL1, VAPB, GJB4, PLEKHG4B, BACH1, FGF1, PGF, XRN1, TIMM17B, PPAT, ELN, BHLHA15, ZNF655, XCR1, TOR4A, MYLIP, PLD1, CARM1, UGCG, COL5A1, EPHA2, CCNG1, ELOVL6, CD209, KIR3DL3, SMARCAD1, NAP1L1, P2RY11, EPB41L1, MAP3K11, ZNF732, PALD1, PITPNA, GPR12, ITGAX, MYC, HTR1A, FANCF, JOSD2, CCR7, ALDH1A3, EDN1, SYN1, PLEC, ZNF268, SKI, CCND1, RAB15, GFRAL, TNNI1, GPR139, CCL25, CYP19A1, PPP1CB, PLA2G2D, AP1G1, ANGPT4, DNAJC1, CLDN12, AIFM1, KCNG4, BRD4, OSBPL11, ULK1, DIABLO, GRB7, COA4, ZNF141, PIWIL2, RBBP5, CAVIN1, RB1, TCF7, PAPPA, IL7, EFHD2, ABCB9, GPR146, SERBP1, ZNF23, PRLR, ETV4, STXBP1, HSPA5, SYT7, IPPK, PFKFB3, RND3, VAV2, ADAMTS15, COMMD9, HGSNAT, PMAIP1, ADRB3, PCTP, FABP2, KLHL25, GAK, NOS1, NFASC, AKAP13, ARL8B, ZNF419, KCNMB1, SIKE1, RGS1, PLCH2, ARSI, DAB2IP, ZNF528, ZKSCAN7, ICMT, COL4A5, BOC, USP44, MPL, SEMA4G, AKAP1, APP, GOLGB1, NID1, ALS2, GAN, LRR1, CA7, TARBP2, L2HGDH, IL10, LGALS3BP, SOCS4, ZNF300, CRYAB, B4GALT5, KCNJ11, KLK10, MUC19, SPTBN4, GJA5, HOXA5, ZNF589, C1GALT1, PARD6B, RRAS, NPY2R, MYLK, APOL6, ZNF33A, TNFAIP1, NPFFR1, CD177, MYL9, NMNAT3, UGT8, POLR3D, ZNF286A, MSMO1, PACSIN1, KCNJ1, B3GNT5, TRPC3, GYS1, WSB1, KRT19, CD83, SLC23A3, HLA-C, AKT1S1, TAGLN, TAF9B, SESN2, AR, GDNF, SGMS2, GPR153, CLDN22, KCNS2, MAPK6, EFNB1, RAB3A, ABCC1, ELOVL1, ARRB2, TET3, COX10, STIM1, ZNF738, CYP3A5, CREBZF, NECTIN2, TOR1B, MXD1, KCNK16, CYB5R3, STYX, FGFR4, RNF20, FBXO32, BCKDHB, SPTB, MAP3K13, ZNF101, KCNQ4, APOM, ARG2, CD69, NR0B2, MYRF, IRF4, WNT7B, APPL1, ACSL3, KPNA2, B4GALNT1, TPM2, KLK7, KCNH7, HAP1, COL8A1, GPRC5A, TFPI, NTNG1, CCL22, GPR26, PDCD4, ZNF226, IGF1R, KSR2, SPARC, UBXN7, COMMD8, SOX3, HMGA2, RALGAPA1, RAB35, SENP6, PGRMC1, UFM1, CRP, EZH2, FZR1, E2F6, ADAMTS8, ARHGAP19, GATAD2B, DYRK1A, ATF2, CASP3, POU2F1, COMT, USP13, FBXO41, SCN4B, ZIK1, RBP7, NID2, HTR1E, GPR157, VIM, TSLP, CYP2U1, SLC29A4, ZBTB16, MTHFD1L, ZNF479, ZNF468, SLC1A5, IFT46, CACNB2, KSR1, ZNF804B, CHRNA7, UTRN, PTGS2, YOD1, ZFP2, B3GNT7, TMPRSS11B, USP25, GIT1, SLC7A8, CRTAP, YARS1, NIPSNAP2, ARHGAP42, SLC20A1, FBXL12, RAD23B, B4GAT1, FZD3, AICDA, TUBB4A, NEDD4, NFKB2, WNT7A, XRCC5, AGPAT4, STYXL1, PARP11, SHF, GABRE, PPP1R10, DAGLA, SIRPA, CNTF, PCBD1, NDST2, SPRED3, MAP4K4, NFIC, AKAP8, PLCD1, PTGER4, MAP2K4, SMUG1, DIAPH2, UGT2A3, UBE2W, FANCD2, PRG2, ZNF256, ZNF512B, ULK3, P2RX6, CERS6, LPGAT1, ARHGAP33, CD34, NFIB, ZNF559, ZNF689, STMN3, CFL1, LPIN2, CLCN3, UBE2D4, ALPP, RAB36, MATN1, GBA1, RAB3D, CDC34, SOX12, DCT, TDRD7, CCL7, HPGD, AGRN, GJB3, ECE1, TGFB2, ZNF544, ARRB1, SLCO1A2, TRIM71, GNB3, PRKCD, SH3PXD2A, COL27A1, ATP6V1D, APBB1, WNT1, KCNK17, ANGPT2, DPPA4, UNC13A, CHST3, PRKCA, UHRF1, ICOS, RDH14, DGKZ, CDH5, AOC1, DUSP12, PKN2, SNAP23, VAMP8, KLK5, NAMPT, DICER1, GPX3, KCNE1, INO80D, DES, HIF1A, KCNJ6, NEDD9, KCNE4, RABIF, CPLX2, ZNF195, YBX3, HGF, GRIA4, PDPN, ZNF550, MT-ND4L, NKX2-5, BLOC1S1, TYMS, IL2RG, CHCHD7, MEIS2, RAB25, RAB9B, CXADR, MAP2, DNAJB12, BLOC1S2, SSH1, RHOB, NR3C2, SMARCC1, THBS1, KCNC1, ARHGAP12, SEPTIN10, GPR137, GPR63, SLC25A26, NUDT4, CHRM2, LAT2, CARS1, HS6ST1, SOS2, ALKBH5, GRIN2B, GPR52, GNG5, RSPO3, ZNF490, E2F5, RRM2, PPARGC1B, DRD3, SNW1, WARS2, FASLG, MED8, OSBPL5, ZNF776, KL, NTSR1, DUSP23, TNFSF10, CYP4F2, MYH7, BID, GNAZ, ITPK1, IGFBP5, NEXMIF, CD200R1, KCNB1, KNG1, GPD2, AGXT2, SLC24A3, DTNBP1, MLNR, ADAM33, CSGALNACT1, CRISPLD2, PREX1, TAF12, L1CAM, ARF6, SLC46A1, CCNF, HTR2A, IL6, CREG1, ZNF709, KCNMA1, MEX3B, SYT11, PDE12, SLC8B1, ZNF257, CDIPT, MIEF1, CSNK1D, RGS4, ABHD17A, PLPPR1, EIF5A, OTC, NTRK3, UBE2G1, MBP, SELENOT, PODXL, CCL16, PTAFR, AURKB, ORC3, ZNF701, SEC61A1, KCNA4, SLC6A15, TMBIM1, KCNC3, PRKAR2A, MTARC1, RAD9A, AVEN, KBTBD8, ZNF418, SERPINB10, STX1B, COL4A2, IL23R, SLC25A18, ATP6V0E1, NGF, EIF3J, THRA, NUDT5, FOSL2, DRP2, CDC42SE2, SLC35D2, TFE3, TSPAN3, PTEN, MOSPD2, PXN, CAMK2A, BCL2L1, IL36B, CCL3, CYP39A1, PAX5, HMOX1, SET, ZNF772, IDO2, CYP2W1, S100A8, LAMC1, NMT1, VENTX, GDF11, SIGMAR1, CSTF2T, ARHGAP21, PLD3, ZNF514, ZNF747, PARVA, SOCS5, ATP6V1F, DHTKD1, CRTC1, RPS11, ALOX5AP, LTA, ZNF785, PAK5, RGS20, SOCS1, IQCB1, ADCYAP1R1, UQCRB, MYD88, RBBP7, EDN3, TCL1A, UBE2V1, PARP16, ANAPC1, FCHO1, ZNF547, GATA4, HSPB6, SORBS1, P3H2, EIF4E3, ABHD17C, IGF2BP1, ZNF583, CHAC1, PRX, PFKFB2, UBQLN2, ETS1, CYP7B1, CXCL10, PROK1, ATAD3B, CACNG4, GRM3, NAB1, CDC42BPA, WNT9A, ZNF551, TAF13, COL1A2, CDKN1A, P2RX2, OLR1, KDM5A, FZD4, TLR3, FGD1, HIF3A, MAGT1, EGR1, ACVR1B, CAPN5, PSMD1, SCN11A, GPR132, RAB1B, IL1RAPL1, PPP1R1C, TFRC, COL4A1, POU2F2, EIF4G2, ATPAF1, P2RX3, GREM1, ZNF705G, EPHA8, C1QC, AOC3, ZNF233, NR6A1, KCTD13, GRIP1, PLTP, POLR2D, LARGE1, SH2B1, DOCK5, CSF3R, CD28, TNK1, DNAJB5, FAS, RHOU, SACK1B, ZNF439, CLEC6A, HSPB7, LBR, ASB6, CD53, EXOSC9, POLR2C, SLC6A3, GLRX, ARNT2, PLOD2, RALBP1, ZNF473, GCK, MMP2, ZNF582, CREB3L1, GIPR, ST6GALNAC3, CNN2, FGF5, SRP19, NPAS2, B4GALT6, PLA2G3, HOXB1, ARPC3, IL25, PPP1R7, PPM1E, ADGRG1, SMARCD1, DNMT3B, TGFBR3, CTSK, NFKBID, ZNF700, NLK, ZFP69B, ARF3, MYH9, GSX2, TGFBR2, TCERG1, ARHGAP23, CALHM1, NKX6-1, HPRT1, FBXL19, KAT8, CPSF7, DSP, ADAMTS2, FMO2, VPS39, CCL14, SLC7A1, ZNF225, AGO4, GRPEL2, THPO, ATP6V0A1, TLR4, SLC25A13, GPR35, SRY, SEPTIN3, CYP51A1, VPS26A, CATSPER2, MED18, CEBPB, MAML1, KCNJ16, CAPN1, ZNF586, ZNF616, ZNF470, DOT1L, KRAS, SCUBE1, MBD3, DDX19B, KMT2D, ZNF584, ACP1, CCL28, MTFMT, ANKH, ZNF669, MYO9B, SKIL, BDKRB2, ZNF561, MMP17, BSG, FOXA1, ACBD5, IQGAP3, SALL4, ASB12, CHCHD3, ENTPD2, HOXA1, KLHL42, NHLRC3, ANAPC13, F2, C6orf120, SIRT1, TNFSF8, SMC1A, WASL, SGMS1, NRAS, CYP26B1, MSN, CDK8, DUSP16, ZNF705A, CD4, NF2, CSDE1, NDUFA11, ADD1, GNAT1, SLC38A2, ZNF70, NEUROG1, PDE7A, RAP2C, PHF19, ARHGEF38, SMAD1, PRIM1, RHOQ, OPTC, CLTC, RHOG, PRKAR1B, WHRN, RND1, SNX9, SYT2, FCAMR, PDGFA, IGF2BP2, RAB40C, ZNF627, PTK7, FNBP1, CCND2, NEU3, LCN2, PRSS33, NXN, DST, SCN2B, PBX1, ZNF208, MARCKS, FAM169A, GALNT16, SCN8A, ADM, SPATA18, VPS28, NGFR, ANAPC11, GRB10, NFS1, PPARGC1A, COL26A1, SETD1B, ARPC5L, ADAMTS14, BIN2, LIPH, SMOX, KCNAB2, CELSR1, GDF2, ACP4, HLA-DQB1, PPP1R16B, NR1I3, SHOC2, CHRNB2, TERT, ZNF442, CHUK, LIN28B, IGFBP1, IGF2, ZNF791, ITGB3, LOXL2, GRIK3, RGS16, CRH, CLIP1, SLC38A1, GALNT1, TAF10, TSPAN6, SLC1A4, IRAG1, PLA2G2F, B3GNT4, LIPT2, DBT, ZNF773, ADAM23, GFUS, SLC7A3, BAAT, TOMM70, FBXO10, APOL2, CCL3L3, CREB3L2, LIN52, ARSL, LIN28A, HIPK2, TAF5, PIP4P1, CIAO2A, EYA2, SLC9A2, PDYN, QARS1, BAK1, STX3, ZNF28, SYNGAP1, PEA15, NME6, ZNF558, ADRB2, SKP2, MARS2, PRDM1, CPNE7, TNRC6B, ZNF426, ZNF302, SH3GL1, TP53INP1, TIMM9, SIRT6, UCN2, TAPBP, SPCS3, TET2, INHA, VCAN, CLDN9, LYPLA2, ATG10, PLEKHO2, ZNF563, MYO18A, MLKL, CA1, MTX2, PARS2, CDC25A, ZNF565, HSPG2, FGF11, CA11, CYBRD1, NQO2, TDP2, COL17A1, UBE2C, GPR161, ZNF615, CTHRC1, LOXL4, DPP3, RPS15A, COL5A2, VAMP2, NME4, SRF, DUSP22, DDR1, SALL1, ZNF30, MAP3K12
Column: mmc17.xlsx-Pathways-Unnamed_1

Genes (2032): HOGA1, ERCC1, KSR2, PKD2, ZNF627, MIP, GJA5, COL1A2, CMKLR1, TBC1D10A, SPOCK3, ADO, KCNE1, IFNL1, ADAMDEC1, LUC7L3, COL5A1, PABPC3, AP3S1, DCX, PRSS27, F2, DSC1, ZNF619, UBE2D4, RIC1, DPEP2, PLPP3, TBC1D13, PDE6D, FHL2, MAFB, PDE5A, GP1BA, SLCO2A1, RPRD1B, COL28A1, SOX11, PRL, PSMC2, PDSS1, IGF2, ZNF302, RAB5A, MX1, NSMCE2, GPBAR1, KCNIP3, ALDH4A1, ZNF517, WNT8B, MMP10, P2RY11, PGR, MAGOH, RDH10, MRPL51, GPD1, ATF6B, ZFYVE9, EIF4G2, ELK1, PIF1, CPLX2, NCOR2, OGN, STAT4, DCLRE1B, UBE2N, FBXW7, SNX20, E2F3, CDC42EP1, LAT, JOSD1, PTS, P3H3, SCN3B, MITF, MATN1, ABCA4, USP44, AKAP8, DOK1, VCL, RAB32, GPRC5A, TUBB4A, UTS2, SLC25A27, PON3, PEX16, EFNA2, GLP1R, TMSB4Y, CDK6, LRFN1, BDH2, BHLHE22, KCNIP1, KIF19, NEFM, PSIP1, CACNG3, SGMS2, VSTM1, SIDT2, NDP, CHAC1, FOXA1, PTPN18, HTR5A, DIAPH2, GPR17, MAP3K13, HERC3, JARID2, GABRR1, UNG, POLR3K, TMED10, TREML1, RNF146, ZNF584, NMNAT3, PSMA1, PATJ, BDH1, CLDN8, DUSP8, POMK, CHRM1, EVC, SMUG1, SMAD4, ABCC10, FADS2, CD247, MAFG, ALG8, DDO, ELMO1, CDIPT, TGFBR1, TNFSF14, POLR3D, FITM2, HSPB7, CACNG4, BRF2, MYB, SCN2B, BCAT2, SYNGAP1, SLC39A2, ZNF544, KCNMB4, DNAJB12, GFPT2, ZNRF2, LIN54, NHLRC2, UPRT, KRT76, DDX11, ERFE, OSBPL1A, SMOX, ZNF441, RAD21, WASF3, APOC2, P2RX1, ACTC1, MSH6, RFFL, CNIH2, SLC30A2, XYLT2, ZNF23, APEX1, SULT1B1, TARBP2, PARP16, MAPK13, CRTAM, PEX26, DEFA4, MCOLN2, ZNF99, GRIN2B, KRTAP10-5, DHTKD1, SEPTIN8, GFM2, CACNG8, TNFSF10, MLEC, OSBPL8, AQP3, PDPR, VTI1B, AGO4, RUNX2, CREB3L1, POU2F1, TEAD1, ZNF595, KCNA4, CD79A, GALNT12, ATXN3, POLR2D, SEPTIN10, EIF3J, RHPN2, ACSM4, INPP4A, ZNF732, SDC3, TIMM17B, APPL2, PDE3A, HACD2, LIPN, CHP1, CDK8, PRIM2, CACNB1, ADM2, CACNA2D3, TIMP4, MT-ND4L, PIK3R3, FPGT, TACC3, COX6B2, PLAUR, DUSP22, BMP8B, AGO3, DCTN6, LRP8, AGPAT1, B3GNT7, NECTIN3, DUSP10, TYMS, SNX8, EPB41L5, CCNC, IL1RAP, GPR137B, COX7B, EPB41L3, CLEC7A, CENPN, GPD1L, CAMLG, STEEP1, DNAJC17, COL1A1, BLOC1S6, HSPBP1, SEPTIN6, STYXL1, SLIT2, TSC1, ZNF772, TRIM5, CDK17, FICD, CLCF1, ADGRG1, TSPAN6, CTDSP2, BTG1, PAFAH1B3, PARD6B, HLF, SLC20A1, PNOC, SLC25A13, PALD1, SPR, PDZD11, S1PR3, FKBP5, LMBRD1, GPSM3, SRC, BMPR2, CDC25A, TLE1, TNFSF9, SCNN1G, PCTP, CSNK1G2, SLC22A8, USP28, ACACA, STK38, RPS15A, PDCD1, SLC6A11, AKR1C3, HABP4, BCL10, ORC1, NGB, PRKACA, SH3BP4, UBC, CALB1, UGCG, KCNJ2, AICDA, C1S, GLRA1, NDST2, IL23A, HDAC11, VAMP2, ESCO2, ABCA10, CCND1, A1BG, TBC1D20, ZNF225, ATAD3B, HCN4, PDE1C, CSNK2A1, PTPRN, ACO2, SLC6A6, GMPR, HCST, C1QBP, NFKBIB, CBX5, MED28, ADRA2A, PPP1R8, CLDN4, EDN1, CCNF, CHAT, SP3, RNF34, ADAMTS2, CSF1, TCF7L1, COL8A1, MESP2, NTSR1, NKIRAS2, TRIM8, EREG, GPR26, CXADR, GJD3, ERO1A, PDAP1, CHST7, FANCD2, SMARCA5, ATOX1, VAV2, CCR7, MRPL17, TXN2, TRAK2, CAD, PPP1CC, CLCN2, PKIB, TP63, DNAL4, PXYLP1, DYNLRB1, FASLG, RNF185, ACP1, SPARC, BASP1, NGF, B4GAT1, GAK, CYSLTR1, ZNF226, ASXL2, STAMBP, DCC, DDIT4, YWHAQ, TNFRSF13C, E2F1, GNAT1, PLA2G3, SF1, ABCD1, RABGAP1, DPY30, APOL1, BLOC1S3, PIP4P2, CTSH, FNIP1, ZNF528, RPS11, UTRN, KIR3DL3, DCP1A, SLC52A1, TNPO2, SIGMAR1, CUL5, THRA, TAB2, SEC23B, SSR2, RPS6KA2, CYCS, GDI1, PLOD2, CD99L2, F2RL2, KCNA1, TRNT1, PCSK6, SEMA4G, MYLIP, CHST1, UGP2, TPM2, YWHAZ, NDUFA7, KRTAP26-1, CDK2, OR13C5, PLEKHA1, DUSP5, PLPP4, COL11A2, VBP1, RANBP9, ELOVL3, KCNH7, ABCB9, CTHRC1, SLC25A18, NME6, IGF1, CDC42SE1, P2RX6, RAB27B, CXCL16, OR9Q2, VAMP8, UQCR11, NCBP2, COPS7B, BRCA1, GMFG, CDH1, ZNF233, PICALM, NDUFA3, PROCR, CEBPB, SLC38A1, NRIP2, SCN4B, DR1, NHLRC3, CYP3A4, KNG1, CLIP1, MEFV, MRPL36, ATP7A, TRAPPC8, LRRC8B, LYRM4, NFIA, KLRD1, PIM1, PPCS, NEIL2, S100A7A, MIS18A, SOSTDC1, WTAP, SYT2, ALAD, MAN2A1, TRIAP1, CCL28, VTN, PTAFR, FZD3, ITGB3, DYNLL2, FA2H, PITPNA, ID1, E2F2, BCKDHB, DCTN3, CDK18, RTN3, ARID3A, SLC25A1, CD200R1, SLC7A8, APOBEC3F, CSF1R, GAST, QARS1, CCNE2, SRSF2, RBBP8, TAS2R30, FBXO41, GMPR2, RAP1B, UBA5, UBE2W, KRTAP8-1, HMGCS1, TKFC, SLC37A2, STMN1, ZKSCAN7, INPP5B, MET, SELENOT, CYP19A1, MTMR6, ITGA11, MTCL1, CDS1, ZNF385A, IRF9, MEF2A, TDRD9, SPTSSB, MYBPC1, TNF, LRRC38, FLAD1, NXN, MOCS2, MUC19, C8B, PCGF1, PEAK1, HNRNPA3, ZNF354A, IGFBP4, DSP, PRSS22, ADAM29, MDM4, ALOX15, UBE2D1, SP4, GNAQ, CLIC5, ASB14, CRYL1, NECTIN1, CACTIN, RAD51C, UBE2L3, MYC, PDE7A, FRZB, PYGM, ARL13B, CAV2, COX7C, COL27A1, LYN, RBFOX3, PCBD2, DPP3, PAX2, SMAD2, GZMH, GPR37L1, TIMM44, SCGB1A1, NUS1, GPX1, GRB2, VPS39, CBX6, STAT3, EPHA10, BPGM, COX7A2, KCNG1, NXT1, DUSP12, ALDH8A1, GPRC5B, ADAMTS14, SLC35D2, RAB20, SPTB, ADGRG3, ARRB2, TTLL4, SNAPC3, TAF9B, RAB37, ERI1, CHRNA7, DDX6, TAGAP, PABPN1, CSDE1, LPGAT1, AGO1, TEX12, SESN3, CCK, EEF1AKMT1, ASPNAT, SNAPC1, PHB2, ZNF512B, TAF11, PAX9, NAP1L1, PPARD, PTGER4, GSTA4, HSPA12B, SEPTIN12, BHLHE41, MDK, TRIM4, MED8, SIRPA, AKT2, NID2, BBS5, ZNF554, NMUR1, MAPK10, MFNG, PLA2G1B, TAC1, PGF, CSTA, POU1F1, TOB1, FCER1A, PHF19, DBX1, CSNK2B, DERL2, MIEF2, SLC2A1, TGIF2, TGIF1, RAP2C, CAMK4, ZNF655, TNK2, ELF5, RHOB, CSN3, WHRN, DFFB, SRY, FGB, MRPL43, LIN28A, CLVS1, LACC1, ATAD2, GPT2, RSPO2, DBN1, GREM2, ACTA1, COMMD7, PLA2G2F, LDLR, COX20, LIN28B, VPS37A, PIK3CB, DUSP18, ITGA5, ZNF717, DPYSL5, XCR1, SGSH, RAB17, CBFB, ZNF586, LGMN, PPP4R1, KPNA5, SIRPG, NUDT5, ZEB2, SNCB, APLN, FGF18, PKIA, MTMR9, HM13, KLF5, JMJD6, MYH6, PTGES3, PRDM1, ZNF3, PCDH7, OLFM4, CLP1, HIF1A, CXCL14, ATPAF1, PLD3, KCTD7, ARID2, OTX1, SLC66A1, TCF21, ENTPD2, IL13, ATG9B, TPCN1, GSTM1, ZNF217, PROK1, DNAJB2, SF3B1, CCR4, S1PR2, ASB9, CA1, RGS17, PRSS33, ZNF33A, MBOAT1, KCND3, CNOT7, FCGR2A, GINS1, DYNC1LI2, ADAMTS15, FLI1, HOXB1, RAP1GAP2, NUDC, P4HA2, RAB5C, GRM5, RP2, PBX1, ZNF689, RPP38, ZNF473, PXDN, CSNK1G1, MIB1, SLC34A2, PNO1, SIAH1, GJC1, SLC2A13, HGSNAT, BGLAP, APOL6, PAIP1, DCAF16, KCNB1, DNAJB7, DVL3, HSPB6, APOBEC4, NUDT19, CCND2, ITFG2, IFIT5, LHPP, DNAJB13, RNF4, ASPH, IFITM2, DNAJC30, PRMT6, CTSW, ZIK1, SLC5A9, MRPS6, PLEKHG4B, NFS1, IL7, KLF2, MRPS33, HAUS2, WIPF1, RING1, KRTAP4-3, CDK13, FBXO44, FGF14, VNN1, FSCN1, PPT2, FOSB, MSI1, PIANP, RETSAT, HR, PTPA, S100A14, IFIH1, CASP3, ZNF268, SLC47A1, B3GAT3, TSPAN4, SLN, TRH, GSTM4, WASL, SMARCD2, SOX4, PUDP, GPR39, FCF1, SMARCC1, THBS1, PHKG1, LDHB, RPL34, MTMR1, NTN4, GALC, USP8, SRPRA, NEUROG1, PROKR2, ZNF599, MYH2, CA13, COL4A1, NRBF2, IRS1, P2RX2, FBXL3, MAP3K5, ATP6V1F, IKZF1, PTEN, RHOJ, POU2F2, GNG4, IL31, CHMP2A, OR51E2, GPR180, CD3G, HMGA2, GMIP, PVR, HTR1E, CYP1A2, PSPH, ZNF793, HOXA5, UBXN4, USP38, TBL1Y, DDOST, STX6, IL10RB, RAB35, TBC1D17, ABHD4, SKA1, ATP8B3, NFATC2, TMF1, CHRNB4, RAP2A, IL7R, DOCK5, GPR151, ADRA1A, TMED9, CACNA1E, CYP2B6, KCNJ16, GNB1, MPST, MXD1, GFI1, PTGS2, UGT8, REV3L, RAB23, IMPDH1, PMM2, PAICS, CYP3A5, CSF3R, CENPO, FGF5, BEST2, ACVR1C, NCR3LG1, PERP, DUSP3, PDGFA, RDH11, CYP4V2, LRRK2, ALDOB, LORICRIN, CCL16, ACOT8, GSTA2, TRAPPC2, DDA1, MYCN, KCNJ10, PCBD1, DGKE, CHTF8, TBC1D24, TNFSF18, TAPBP, GJA3, ALDH3B2, ARHGAP9, MCFD2, ITGA3, SLC2A4, ELP1, NUDT4, KRTAP3-3, ADAM33, INSIG1, PTGFR, SNAP25, POU4F1, DRAXIN, STARD4, AARS1, VPREB3, EXOSC10, FBLN1, GJA1, NDST1, SLC26A11, HCFC1, HOXD10, AOC3, KLK10, ADAM12, NPM2, RAB15, DPH3, CLK3, EFEMP1, CCL1, KRT8, QKI, IAPP, IL22RA2, STC2, UGT2A1, LPL, ST3GAL3, BLOC1S1, ENPP6, OR6A2, MMP19, HLA-DOB, POLB, SERP1, ACVR1B, SNX5, CHCHD1, RGS22, COMMD9, CLDN12, RAB3D, NPHP3, CBX3, ADRB2, KCNE5, ZNF561, ZFP42, DICER1, EGR2, AGRN, ACOX2, CD320, RRP8, HIVEP3, SCARA3, PTGES, UHRF1, EBP, RPL15, EDNRA, HLA-F, TMEM115, GDA, MAF, FZD10, PAPPA, HS3ST3B1, ZNF563, GNPTG, GPR63, IFI6, ADAM10, ZFP36, RAB9A, CCDC59, TSPAN33, DHCR24, HCAR1, SEPTIN2, LSM2, USP6, GALNT7, HTN3, DCAF7, MUC6, OLR1, GREM1, DGKH, SIGLEC14, KLRG1, WNT10B, SUMO3, CD300LG, RAB30, ZNF24, SBF2, ZNF664, TBK1, KLRF1, TNFSF8, CPA4, PCOLCE2, PNPO, OSBPL2, IFITM10, KLC2, FAM32A, CNIH1, CNTRL, GNRHR, RASGRP4, ATP6V0A1, GRIA1, NRAS, FAR1, CIITA, TDRKH, KCNJ5, PTPN2, PTPN11, KLK7, PI3, ZNF175, ARPC5L, CAMK2A, FBXO27, TUBA1B, NKX3-1, ZNF589, MAP4K3, HILPDA, SUMF2, RBM22, PRX, YWHAG, DAB2IP, DHX29, MKS1, AGXT2, NR1I2, RGS1, UBA3, PIPOX, LAMC1, ZIM2, WDR20, CES3, LOXL2, SEPTIN4, GAN, ATG2B, SOX21, ATP1B4, ACSL6, PRIM1, SLC6A8, TNFSF4, DCTN5, SAP130, ELN, CALU, DPM2, HADHB, BEGAIN, GLRX3, TOR4A, MTARC1, HADHA, PLTP, PDE12, RHOA, HYAL3, CAMK2B, PPP1R16B, RFX6, ZNF460, BTLA, GALNT1, GIPR, ACTR1B, TRIB1, PAN3, RNF181, GAB2, ZNF70, PIP, KCNC3, CEP41, FOSL1, TIMM13, SYT15, DSC2, UBE2Z, ABCC1, SLC29A3, NDRG1, GLRX, GLRB, COL4A2, ATP5MC2, EDA2R, CABLES1, P3H1, KLHL20, GPR84, CDK19, ENSA, RPL13A, COQ2, APLNR, CCL3, CNR2, CMPK1, SFRP4, TIPE1, CYP2W1, CRIPTO, SLC17A6, AP4S1, CXCL10, LPIN3, KRT73, PPM1J, TAS2R20, IFT46, PLPP6, ARG2, NANP, KRTAP11-1, NUDT15, ZFPM2, HSP90B1, KCNC1, NOTCH2, DAXX, MED18, DSTYK, BAK1, RBFOX1, EEF1AKMT3, MEIS1, GPR34, ENAH, IER3, NAA30, ISLR, CNEP1R1, POLR2C, IGF1R, B3GNT6, ZNF747, TTPA, AARSD1, SVIP, ADCY3, RHOG, SOST, FCAR, GFRAL, GCLC, MPV17, CBX7, THRSP, PA2G4, OR7D2, SKIL, MAP2K4, PDGFB, HIGD1A, NKX6-1, WNT9A, VCAN, WNT2B, HPRT1, AQP10, NABP1, PPP1R7, DNAJB9, LLGL1, PHF5A, BCL3, SHISA2, CHCHD5, ZBTB16, FMR1, OPN5, GEMIN7, KLRC3, CDC14B, SCN3A, CD99, DNAJC21, PLPP7, S100A12, ZNF569, ZNF726, CHCHD10, CTBP1, H2AZ2, MARS2, MAPK1, PHF10, KPNA3, ZNF256, RGMA, NR5A1, NAP1L4, ITGAV, GOLGA4, DKK2, KIF5A, PGLYRP4, TNNI1, ATP6V0D2, ERCC4, CAP1, SLC19A3, LEP, DHFR, XRN1, GADD45A, DYNC2LI1, FANCE, ALDH3B1, ADORA2A, DNAJC28, SNX12, SLC7A5, AR, ITGA2, LFNG, RORA, SH3GL1, ME1, TET3, KCNJ3, OR13F1, KRT10, POLD2, CLCN5, RASA1, CACNB3, RPS6KA5, SEC16B, NID1, MUC15, IL36RN, SYVN1, NOP10, LIMK2, PLEC, H2AX, MRPL30, PARP11, CD83, ITGA2B, HTR1A, ZNF777, SLC52A3, RCOR3, ARIH2, ACKR2, ZNF286A, NIPAL4, INTS12, CKM, RIOK3, NPLOC4, SRSF3, MSMO1, SELENOI, AP1S2, ASPN, EEF2K, TRIM25, TWF1, FBXO10, ANKRD44, GALR1, SNX7, MICOS10, ACKR5, HMOX1, NMI, ARHGEF38, HACD1, AK9, SNX24, RGS16, ADIPOR2, DPM3, BACH1, ECT2, IDO2, ABCG4, ASB13, CBY1, EIF4B, FBP1, FGF11, PPP2R1A, PTGR2, LRRC8A, RAP1A, ZNF273, SCN8A, APOBEC2, CTSA, CCN2, RDX, AIFM1, SRR, TNR, COMMD1, EIF5A2, PXMP4, ACO1, ST6GALNAC3, TBXA2R, IFIT2, RGS3, SNX30, CDKN1C, SLC36A2, KIRREL1, COX8C, RNLS, SLC4A4, TAF8, FILIP1, RRAGD, AQP2, OTUD3, ARSI, CCL3L3, GATM, TOR1B, APOC4, ADGRA2, GFRA4, CXCR1, HOXA1, IGF2BP2, ZNF577, ALDH18A1, IQCB1, VPS25, CASP10, ARHGAP17, OGDH, DNAJC1, ESRP1, CRTAP, ZNF785, TFG, MIA3, IPMK, SSH1, MAG, PLA2G2C, ZNF195, RRP36, UFM1, KCNJ1, RNF20, TRPM5, FBXO32, ZNF764, WDR82, KCNE2, SULT1E1, TNFAIP1, FGFR4, LTA, EPHA4, CDSN, NFAM1, ACOT9, PEX19, NFIX, VANGL2, CDC42, ALDH1A2, NXPH2, ZNF791, SPRED1, TRPC3, CERS5, KCNJ6, KCTD6, PCLO, ACVR1, ARL6, LPCAT3, SYNGR1, RNF168, GPR173, TARDBP, ICOS, BCL2L10, ABRAXAS2, ZNF616, VASH1, PDE10A, PMEPA1, OAZ3, ANAPC1, H6PD, PACSIN1, KCNS1, SAMTOR, MYL6B, CPPED1, LYZL1, ANKRD52, DPYSL2, F12, SOCS1, EIF2AK4, TRIM62, SLC37A4, NSF, COPS5, GALNT18, TIMP2, ZNF625, FBXW4, RSPO4, DYNC1I2, MZT1, AQP5, SPP1, XRCC2, CXCR5, PSMD13, DTD2, CADM3, PRPF38B, ARHGAP24, GPR157, SOCS4, KCNJ11, PNPLA3, ZNF30, STX5, KRT19, TAF13, GLYATL1, THBS3, ACBD6, PRKAR2A, SCOC, MVB12B, TAGLN, ETS2, SRF, PPME1, ATP6V0E1, FMO2, NR6A1, CCL11, DUSP28, FABP2, CPLX4, PAX7, CD74, CLDN11, MRPL35, GPR68, ATP10D, DSEL, LELP1, POLL, HIF3A, TRPT1, HIKESHI, SH2D1A, YOD1, HAND1, FAAH2, SPC24, SOX1, PSMC1, AURKB, SNRNP48, CDX4, WASF2, HPS5, MMGT1, PGLS, ZNF667, DVL1, IGF2BP1, PAK1, KCNE3, PGRMC1, NUP42, APPL1, TP53, MYF6, BRK1, CTSZ, ACVR2A, DDAH1, TGFBR3, PLBD2, LIPH, CDC34, IRF1, P2RY4, EYA1, ADAM7, CYP4X1, FOXM1, PDX1, GRPEL2, SRP19, RUNX1T1, G0S2, LIMS2, LASP1, MTFMT, AGER, STIM2, ZWINT, RPRD2, PFDN6, CTRC, PEX11B, AGBL2, ADGRF3, PLCD1, PSME1, CD69, PARS2, UTP11, ADD1, NDUFA10, NFIC, FAHD1, ZNF804B, PRG2, TGFBR2, AKAP17A, RAB34, SOCS5, SCAI, ZNF738, MTRR, FOXC1, ELSPBP1, DTX4, EXOC5, TM6SF2, APOBEC3C, BSG, DDX19B, HDAC8, TMLHE, IL10RA, GPKOW, MAP3K2, SIRPB1, SCN11A, IL6ST, SOS2, ORAI3, TAF5L, H2BC18, CCL22, COPE, ANGPT4, DNAJC19, FGD2, NUP43, NEDD9, MAFK, EFNA4, GDF11, TEC, CES4A, LMO1, MOBP, SLCO3A1, KCNAB2, CCL3L1, SDC4, SLA2, MT-ATP6, CSNK1D, LRRTM2, DTX2, MAPRE1, PFN1, GABRA4, MUC3A, PLA2G2E, ESR1, KRT40, GART, LAT2, HSPB2, VEGFA, SLC35B4, ALPI, CLEC6A, ITM2B, EFHD2, UBTF, SNX2, HMGA1, MTMR10, POLA2, RNF7, ACSF2, CLEC1B, CREB3L2, HAND2, MPL, KIRREL2, CYGB, SLC30A8, MLLT1, GPR171, ABCE1, POMGNT1, CD300LD, SNAPIN, CWC22, EBAG9, KRAS, GPX3, BCL9L, LHFPL2, TRIM37, NR2F6, AGTR2, PRR5, SALL4, CCL7, ACBD5, AKAP5, RHOV, ICMT, SGO1, SLC1A4, KPNA6, LRAT, SPHK2, NDUFS7, NOTCH4, CD48, CDKN1A, TBL3, ANGPT2, CST3, GRIN1, NCAPG2, COQ5, GNG5, USP16, CACNG7, ZNF583, PLN, INSL5, CCT6A, CDC6, C6, PEX11A, FAM3C, C6orf120, RRP7A, CLDN9, WNT1, CD34, GLRA3, APOC3, ZNF439, HS3ST5, MID1IP1, STAM2, HBP1, AP1S1, GALE, PEX3, GPR83, KAT7, DNAJC24, SMARCAD1, CSNK1A1, INTS1, CDA, FKBP6, SPO11, ANKH, NF2, PHF20, CD200, COL4A5, HLA-DRA, JAM3, DLL1, ZNF490, HOXA3, DIO1, PPIE, MEF2C, CCKBR, CHMP3, KCNN4, CCAR2, LIPT2, NUP88, FAM20C, EIF4EBP2, CDC42SE2, ARHGAP12, DENND2A, ACP2, CMTM6, RALB, FAM135A, STX3, ZNF287, RBM8A, KBTBD8, CLIP3, MAP2K7, RLN1, TRIM71, DSC3, FOXO1, PDE4D, ZNF471, PCP2, ATP2B2, GYS1, ACAD8, FBXL12, ULBP1, IQSEC3, CA6, EPS15, ZNF37A, MAEL, OSGEPL1, RRM2, BTG2, E2F5, BCL2L11, KRTAP4-2, ADIPOQ, PIAS3, ESRRG, ELOA2, EFNA5, NR1H2, TFRC, NDUFV3, ENDOU, LBR, TMT1A, PIK3C2B, MAPK6, ONECUT3, STX17, HNRNPA1, SPP2, SEMA3A, AMT, CEACAM5, SPCS3, GTSE1, IFT22, ZNF705A, BIN2, CEMIP2, INTS13, DRD3, PLD1, NEDD4, ZNF136, TFB1M, KRTAP13-3, NOTO, BTN1A1, LAMB1, CADM2, RND2, RAB25, AFMID, ELOVL1, NECAP1, MAPK4, LONRF1, DYNC2H1, SNW1, CIAO2A, RELA, CEP135, MEAF6, SCP2, E2F6, USP45, KAT2B, PPARGC1B, SLC25A28, IRF2, STX1A, PTH, ETFB, MRPS24, TCTN2, CLEC12A, GPR75, MPP1, SPTSSA, VIM, ZNF740, GJA4, ENPP5, SLC25A32, BLZF1, DSCAML1, DCAF6, FRAT2, IL10, GRK4, MBD1, AZI2, NDUFA11, KRT80, IFNLR1, KRTAP1-1, PPARG, SLC12A5, MAFF, EME1, CYP4F2, RNF125, ZNF317, POFUT2, KLF3, CXCL12, MTMR7, SMC1A, ZNF510, MRPL2, MYOD1, RNF41, GBX2, BCL2L1, DUSP16, PNLIPRP3, PSPN, ACADSB, KLF4, SYP, SLC31A1, ABCF1, RBM25, CHCHD3, COL5A2, SLC5A10, BAG2, DMRT1, NPR3, TLR4, RCAN1, PPIL2, PGM5, ARFIP2, NCS1, LRIG1, NUP93, MRM1, IDH1, ETS1, DUSP23, DKK3, EXTL2, EFNA1, BEX1, F3, ALG2, CACNG6, NEFH, NRXN2, LHB, ACSL3, S100A8, TFPT, PIWIL2, SOD1, IL23R, FMO4, SH3D19, FKBP1B, PEA15, OTUD7B, CYRIB, CTDP1, RND3, POLH, PIN1, GLDC, AVEN, RBM20, TMEM126B, LYPLA1, PCCB, NSMCE1, UHRF2, DERA, IFITM3, ZNF710, CXCL11, ADAMTS8, RAB27A, BHLHA15, EXOSC6, KCNK16, CD53, SNAP23, DCLRE1C, GRHL1, ZNF514, NFIB, PFDN4, CX3CR1, G6PC3, LDLRAP1, ADRB1, ATG16L1, OR1C1, FXYD7, SLC44A1, LOXL4, HP1BP3, REN, DEFB129, PHF20L1, TRPC4, PPP6R1, RSU1, AP1S3, FKBP14, RASA3, SLA, ITLN1, CYB5A, TNFRSF13B, CRTC1, NME4, AP3S2, MYO1E, BNIP3, CD9, GPC1, CD226, SLC25A22, RAB3IL1, RABEPK, LMO2, HHEX, SLC24A2, PCYT1B, ADRB3, OR2Y1, CEP43, GLB1L3, SEPTIN3, FAS, HYOU1
Column: mmc19.xlsx-Pathways-Unnamed_1

Paper: PMC12341739
